Paper: PMC10094141
Gene lists read by software from the paper's tables and supplementary files (Rummagene). Names were converted to human gene symbols, whatever the organism studied; row order is not kept.

Column: ijms-24-06398.nxml--Unnamed_12
Caption: Method and normalized on 18S expression. QRT-PCR was performed using the primers described in **Table 2**  Primers used in qPCR analysis18SS0X10MITFTYRP1TYRPMEL17DCTRAB27A
Genes (5): H2AC12, H2BC5, H3C11, HMGA1, SMCHD1

Column: ijms-24-06398.nxml--Unnamed_13
Caption: Method and normalized on 18S expression. QRT-PCR was performed using the primers described in **Table 2**  Primers used in qPCR analysis18SS0X10MITFTYRP1TYRPMEL17DCTRAB27A
Genes (14): CBX5, CENPF, FBL, G3BP1, H2AC16, H2AC6, H2BC9, H3C1, H4C4, RCOR2, SFRP1, SNRPF, TPX2, UBE2C
